Paper: PMC10806268 (part 36 of 167)
Source: Rummagene, which extracts columns of genes from supplementary tables. Genes are given as human symbols even where the study used another organism, and not in the table's order.

Column: mmc5.xlsx-h_all_v2022_1_Hs_symbols-Unnamed_108
Genes (1696): A4GALT, AARS2, AASDHPPT, ABCA5, ABCB9, ABCC1, ABCC2, ABCG5, ABHD17A, ABHD6, ABL1, ACACA, ACADM, ACAP3, ACD, ACER2, ACTC1, ACTL6A, ACTN2, ACTR1A, ACVR1C, ADAM15, ADAMTS1, ADAMTS14, ADAMTS17, ADAMTS3, ADAMTS7, ADAP1, ADCY3, ADCY8, ADCY9, ADD1, ADGRF5, ADIPOQ, ADK, ADORA1, ADORA2B, ADORA3, ADPRS, ADRA2A, ADRB2, AFAP1L2, AGER, AGFG1, AGO1, AGO4, AGT, AGTPBP1, AHI1, AHR, AK1, AKR1B1, AKR1C3, AKT1, ALAD, ALDH4A1, ALDH8A1, ALOX12B, ALOX15, ALOX5, ALOX5AP, AMBN, AMBRA1, AMER1, AMT, AMZ2, ANAPC16, ANAPC7, ANG, ANGEL1, ANK1, ANK3, ANKRD1, ANKRD17, ANKS6, ANXA1, AP2B1, AP2S1, APAF1, APH1A, APH1B, APLNR, APOH, APOL6, APPL1, AQP1, AQP11, ARC, ARF4, ARF6, ARFRP1, ARHGAP11B, ARHGEF18, ARHGEF3, ARHGEF4, ARHGEF9, ARID1A, ARID2, ARID5A, ARL13B, ARNT, ARR3, ARRB1, ARRB2, ARSB, ARTN, ASAH1, ASCC3, ASH1L, ASL, ASS1, ASTN1, ASXL1, ATAD1, ATG12, ATG2B, ATG4C, ATG9B, ATP10D, ATP11A, ATP13A2, ATP1A1, ATP1A2, ATP1A3, ATP1A4, ATP2B1, ATP2C1, ATP4B, ATP5F1A, ATP5IF1, ATP5PB, ATP6V0C, ATP6V1C2, ATP7A, ATRIP, ATXN2, ATXN3, ATXN7, ATXN7L3, AURKA, AVP, AVPR1A, AXIN1, B4GALT1, B9D2, BAD, BAG4, BAK1, BARD1, BBS4, BBS5, BBS7, BCAP31, BCAR1, BCL2, BCR, BDNF, BFAR, BIN1, BIRC2, BMI1, BMP10, BMP2, BMP4, BMP7, BMPR1A, BMPR1B, BOC, BOK, BRCC3, BRD2, BSG, BTG1, C12orf57, C1GALT1C1, C1QTNF1, C1QTNF12, C1R, C2CD5, C5, C8B, C9orf72, CA5B, CA7, CACNA1D, CACNA1E, CACNA1S, CACNB3, CACNG4, CADM1, CALCA, CALM2, CALM3, CALR, CAMK2D, CAMK2G, CANX, CAPN10, CARD9, CASC3, CASP1, CASP3, CASP8, CASQ2, CBL, CBLC, CBX5, CCAR2, CCBE1, CCDC186, CCDC85B, CCDC88A, CCL20, CCL3, CCL8, CCM2L, CCN1, CCN2, CCNB1, CCNG1, CCNG2, CCNH, CCNK, CCNYL1, CCP110, CCR3, CCR4, CCR7, CCSAP, CCT3, CCT6A, CCT8, CD1D, CD200R1, CD209, CD300LF, CD302, CD40, CD44, CD68, CD8A, CDA, CDC16, CDC37, CDC42EP2, CDC73, CDK1, CDK4, CDK5R2, CDK5RAP2, CDKL3, CDKN1A, CDKN1B, CDON, CDT1, CEBPG, CELF3, CENPK, CEP131, CEP162, CEP164, CETP, CFAP184, CFAP97D1, CFTR, CH25H, CHD1, CHEK2, CHFR, CHIT1, CHMP1A, CHMP1B, CHMP3, CHMP4B, CHMP5, CHMP6, CHRM3, CHRM5, CHRNA2, CHRNA3, CHRNA4, CHRNA7, CHRNB1, CHRNB4, CHST13, CHST3, CHUK, CISD2, CITED1, CKAP2, CKAP5, CKMT1B, CKS1B, CLCF1, CLCNKB, CLDN22, CLEC2A, CLEC4E, CLEC4G, CLN3, CLPB, CLTA, CLTC, CLU, CMA1, CNOT1, CNOT4, CNOT8, CNTD1, CNTF, CNTN5, CNTNAP1, CNTNAP2, CNTRL, COASY, COL17A1, COL3A1, COL4A2, COL4A3, COL5A2, COP1, COPA, COPS4, COPS5, COPS8, CORIN, CORO1B, COX4I2, COX7A2, COX8A, COXFA4, CPEB2, CPEB3, CPLX3, CPN1, CPOX, CPT1A, CR1, CRACR2A, CREBBP, CREBL2, CRHBP, CRHR1, CRIM1, CRIP1, CRIPTO, CRK, CROCC, CRTAM, CRTC1, CRY2, CRYAB, CSDE1, CSF1R, CSF2, CSF3, CSHL1, CSK, CSNK1A1, CSNK2B, CSRP3, CTCFL, CTDSPL2, CTNNA2, CTNNB1, CTRB2, CTTN, CUEDC2, CUL1, CUL3, CUX2, CXCL13, CXCR1, CYBB, CYCS, CYP1A1, CYP1A2, CYP2U1, CYP39A1, CYP46A1, CYP4A11, CYP4F8, CYP4V2, CYRIB, DAB2, DAB2IP, DACH1, DAG1, DAPK3, DAPP1, DBN1, DCLRE1B, DCP1B, DCT, DCUN1D2, DDA1, DDOST, DDX21, DDX3X, DEFB118, DEGS1, DGKI, DGKK, DHDDS, DHRS3, DHX36, DHX37, DHX9, DIDO1, DKK1, DKKL1, DLG4, DLX5, DMPK, DNA2, DNAH3, DNAJC5, DNM2, DNM3, DNMT3L, DOCK1, DOLK, DPH1, DPP4, DPY19L1, DPYSL2, DPYSL3, DRAP1, DRAXIN, DRD2, DRD4, DSC2, DSG2, DSG3, DUOXA2, DVL2, DVL3, DXO, DYNC1H1, DYNC1I2, DYNC2LI1, DYNLL1, DYRK1A, E2F4, E2F8, ECM2, ECT2, EDN3, EDNRA, EDNRB, EEF1A1, EEF1E1, EFNA5, EFNB3, EGFR, EGR1, EGR2, EGR3, EID1, EIF2B2, EIF2B4, EIF3H, EIF4G1, EIF4G2, EIF5A2, EIF6, ELAPOR1, ELAVL4, ELK1, ELK4, ELOVL1, ENO4, ENSA, ENTPD7, ENTR1, EPAS1, EPC1, EPHA4, EPHA7, EPHB1, EPM2AIP1, ERBB4, ERC2, ERCC3, ERCC6L, EREG, ERRFI1, ESRRB, ETF1, ETV1, EWSR1, EXD1, EXOC2, EXOC8, EXOSC2, EXOSC5, EZH2, F13A1, F2R, F2RL2, F3, FABP1, FADS1, FAM107A, FAM162A, FASLG, FASN, FBN1, FBN2, FBXL13, FBXL15, FBXL19, FBXL7, FBXO2, FBXO22, FBXO27, FBXO30, FBXO9, FBXW11, FCGR1A, FCGR2B, FCSK, FDPS, FECH, FEM1A, FERMT2, FFAR2, FFAR4, FGD2, FGD4, FGF12, FGF14, FGF16, FGF20, FGF4, FGF5, FGF6, FGF8, FGFR3, FGFR4, FGR, FITM2, FLII, FLNA, FLRT3, FN1, FOLR3, FOS, FOXC2, FOXI1, FOXJ1, FOXK1, FOXN3, FOXO1, FOXO3, FOXP3, FPR2, FRMPD4, FRS2, FSTL1, FTH1, FTO, FURIN, FUT4, FUT6, FYN, FZD2, FZD7, GABRA3, GABRB1, GABRR2, GADD45A, GALNT17, GALNT4, GALR2, GAMT, GATA1, GATA3, GATA4, GATA5, GBA1, GBA3, GCGR, GCLC, GCNT1, GCNT2, GDF6, GDNF, GDPD3, GEMIN5, GEN1, GFUS, GGNBP2, GH1, GHRL, GHSR, GIGYF2, GLB1, GLI3, GLIPR2, GLMN, GLRA3, GLRX2, GM2A, GNA15, GNAQ, GNAS, GNB2, GNB3, GNG11, GNG13, GOLGA2, GOLGA6C, GOLPH3, GORASP1, GPAM, GPAT3, GPC4, GPD1L, GPER1, GPR17, GPR183, GPR4, GPR68, GPR84, GPSM1, GPT, GPX5, GRB10, GRIK3, GRIN2A, GRIN2C, GRM2, GRM6, GRM7, GRSF1, GSDMC, GSK3B, GSTT2, GULP1, H1-3, H2AC19, H2AC4, H2AC8, H2AJ, H2AL3, H2AX, H2AZ1, H2BC1, H2BC12, H2BC14, H2BC17, H2BC26, H2BC6, H2BC7, H2BW2, H3C1, H3C10, H3C14, H3C2, H3C3, H4C1, H4C14, H4C2, H4C3, H4C5, HAND2, HAPLN4, HAS2, HBEGF, HCLS1, HCN1, HCN2, HCRTR2, HCST, HDAC1, HDAC2, HDGF, HECW1, HES1, HEY2, HFE, HGSNAT, HHIP, HIF1A, HIPK2, HJV, HLA-C, HLA-DQA2, HLA-DRB1, HLA-DRB3, HLA-E, HM13, HMGB1, HNF1A, HNRNPA0, HNRNPA1, HNRNPA2B1, HNRNPAB, HNRNPD, HOOK1, HORMAD1, HOXA11, HPCA, HPF1, HPSE2, HRH4, HS3ST1, HSD17B7, HSF1, HSP90AA1, HSPA1A, HSPA1B, HSPA8, HTR1B, HTRA2, IBTK, ICE1, ICOSLG, IFI27, IFIH1, IFNA10, IFNA21, IFNA4, IFNB1, IFNG, IFNL1, IFT172, IFT38, IFT54, IFT81, IGF1, IGF1R, IGFBP4, IHH, IKBKB, IKBKE, IL12RB1, IL13, IL17A, IL17F, IL18, IL18R1, IL1B, IL1RAP, IL1RN, IL2, IL23A, IL24, IL2RG, IL31, IL6, ILDR2, ING2, INHA, INHBA, INHBB, INPP5K, INS, INSIG1, INSL3, INTS13, INTS14, INTU, INVS, IQGAP1, IRAK3, IRF3, IRS1, IRX2, ISL1, ISLR2, ITGA1, ITGAD, ITGB1BP1, ITGB2, ITPR1, ITPR3, IYD, JADE1, JAG1, JAK2, JUP, KANK1, KANSL2, KAT2A, KAT2B, KAZN, KBTBD2, KCNA1, KCNA5, KCND2, KCNE2, KCNE5, KCNH4, KCNH6, KCNJ11, KCNJ16, KCNJ2, KCNJ8, KCNK3, KCNT1, KDM5B, KIAA0319, KIF13B, KIF14, KIF21A, KIF2C, KIF5C, KIR2DL4, KIR3DS1, KIT, KITLG, KL, KLC2, KLHDC3, KLHL20, KLHL40, KLK14, KLK3, KLRB1, KLRC2, KMT2E, KNG1, KNL1, KNTC1, KPNA6, KRT1, KRT3, KRT76, KRTAP10-6, KRTAP21-1, LAMC2, LAMTOR2, LCE1A, LCK, LCMT1, LDHC, LEP, LGALS3, LGMN, LGR4, LILRA2, LIMK1, LIN28A, LIN7C, LIPK, LMOD2, LNPK, LPIN1, LRP2, LRP3, LRP5, LRRC24, LRRC46, LRRC52, LRRC55, LRRK2, LTBP1, LTF, LY6K, LYN, LYPLA2, LYVE1, LYZL6, MACF1, MACIR, MAD2L1, MAG, MAGEA2, MAK, MAL, MAL2, MAML1, MAP2K2, MAP2K4, MAP2K6, MAP3K7, MAPK10, MAPK14, MAPK3, MAPK4, MAPK7, MAPKAPK2, MAPT, MARCHF1, MARK2, MAS1, MATN1, MBTPS2, MCM2, MCM4, MCTP2, MED12, MED15, MED20, MEGF8, MESP1, METTL13, METTL21C, METTL25B, MEX3D, MFAP5, MFN1, MFSD8, MGMT, MIA2, MICB, MICU3, MIP, MLST8, MMP8, MNAT1, MORF4L1, MORN2, MOS, MPP1, MPPE1, MPRIP, MPST, MPZ, MRC2, MRGPRX3, MRPL45, MRPS25, MRPS26, MRPS34, MSH5, MSN, MSTN, MT-ATP8, MT-CYB, MT-ND4L, MT-ND6, MT2A, MT3, MT4, MTA1, MTAP, MTBP, MTFMT, MTM1, MTRF1, MTSS1, MUC12, MUC13, MUC16, MUL1, MVD, MYB, MYBL2, MYC, MYDGF, MYH13, MYH3, MYO10, MYO18A, MYO1E, MYO7A, MYOZ2, MYSM1, NALF1, NBN, NCAPG2, NCF1, NCK1, NCK2, NCKAP1L, NCOA2, NCOR1, NCR3, NCS1, NDNF, NDRG4, NDST3, NDUFA9, NDUFB7, NDUFB8, NEDD1, NEDD9, NEFL, NEK2, NFKB1, NFKB2, NGF, NGLY1, NHEJ1, NKAP, NKX2-2, NKX2-5, NKX2-6, NKX3-1, NLGN2, NLGN3, NLRP3, NOD2, NOG, NOL3, NOS1, NOS1AP, NOS3, NPM1, NPPA, NPR1, NPR3, NPSR1, NPY, NR0B1, NR1D1, NR1H2, NR1I2, NR2C1, NR2F1, NR4A1, NR5A1, NRG4, NRGN, NRIP1, NRK, NSMCE1, NSMCE2, NT5E, NTRK1, NUCLEOLIN, NUDT3, NUMA1, NUP133, NUP62, NUPR2, NXT1, NYNRIN, OAZ3, ODAD2, ODAD4, ODAM, OMA1, ONECUT1, OPA1, OPRM1, OR10G8, OR10X1, OR12D3, OR1S2, OR2W3, OR52K2, OR56A4, OR5H2, OR5M11, OR5M3, OR8K3, ORMDL3, OSBPL1A, OSBPL3, OSBPL8, OSBPL9, OSTF1, OTOP1, OTUB1, OTUB2, OVGP1, OVOL1, OXT, OXTR, P2RX4, P2RX5, P2RX7, P2RY4, P3H2, P4HA1, PACC1, PACSIN2, PADI2, PAFAH1B1, PAK2, PAK3, PALD1, PARK7, PARN, PARP1, PARP2, PARP4, PARVA, PAWR, PAX2, PAX6, PAX8, PCDH9, PCDHB6, PCIF1, PCK1, PCK2, PDCD10, PDCD4, PDE1A, PDE4A, PDE4B, PDE6B, PDGFA, PDGFB, PDGFD, PDGFRB, PDPN, PDXP, PEA15, PELI1, PER1, PER2, PEX2, PFDN4, PGD, PGF, PGLYRP1, PGLYRP2, PHACTR4, PHB2, PHF20L1, PHLDB1, PHYH, PIH1D1, PIK3C2B, PIK3CB, PIK3CD, PIK3CG, PIK3R1, PIK3R2, PIK3R3, PIK3R4, PINK1, PIWIL4, PJA2, PKD1, PKD1L3, PKM, PKN3, PKP2, PLA2G4A, PLA2G4C, PLAG1, PLAUR, PLCB1, PLCB4, PLCD4, PLCG1, PLCG2, PLD2, PLEKHF2, PLG, PLK3, PLK4, PLPP3, PLTP, PLXNA3, PM20D2, PNLIP, PNN, PNPLA2, PNPLA5, POFUT3, POFUT4, POLD4, POLDIP2, POLDIP3, POLE, POLR1B, POLR1G, POLR1H, POLR2C, POLR2D, POLR2H, POLR3K, PON1, POU4F2, PPARA, PPARD, PPARG, PPARGC1A, PPBP, PPIA, PPID, PPIE, PPP1CA, PPP1CC, PPP1R12A, PPP1R15A, PPP1R16B, PPP1R2C, PPP1R35, PPP1R3D, PPP2CA, PPP2R1A, PPP2R1B, PPP2R3C, PPP2R5E, PPP3CA, PPP3R1, PPP3R2, PRDM11, PRDM5, PRDX5, PRKAA2, PRKACG, PRKAR2B, PRKCA, PRKCE, PRKCI, PRKCZ, PRKN, PRKX, PRND, PROK1, PROM1, PRRX1, PRSS1, PRSS56, PRTN3, PSEN1, PSMA1, PSMB10, PSMB11, PSMB6, PSMB7, PSMB8, PSMC3, PSMC6, PSMD2, PSMD4, PSMD5, PSMD7, PSME3, PSMF1, PSTPIP2, PTAFR, PTCH1, PTEN, PTGS1, PTH2R, PTK2, PTN, PTPN11, PTPRC, PTPRS, PTPRZ1, PUF60, PUS7, PWWP2A, PYDC1, PYGL, RAB10, RAB12, RAB17, RAB27A, RAB32, RAB34, RAC1, RAD51, RAD51AP2, RAD51D, RAD9A, RAET1E, RAN, RANGRF, RAP1B, RAP1GDS1, RAPGEF3, RASEF, RASGRF2, RASGRP3, RB1, RBBP4, RBBP8, RBIS, RBM20, RBM7, RBM8A, RBPJ, RC3H1, RDH13, RDH5, RECQL, RELA, RELN, RFPL2, RGN, RGS13, RGS14, RHNO1, RHOH, RHOJ, RHOU, RHOV, RIN3, RIPK1, RIPK2, RIPK3, RLBP1, RMDN1, RNF10, RNF31, RNF32, RNF43, ROBO2, RPA2, RPL12, RPL38, RPL39L, RPL9, RPLP1, RPP21, RPS11, RPS15, RPS24, RPS26, RPS27A, RPS27L, RPS29, RPS3, RPS5, RPS6KA1, RPS6KA5, RPS6KC1, RRM2B, RSAD2, RTF1, RTKN2, RTP1, RTP5, RTRAF, RUFY3, RUNX3, RYK, S100A12, S100G, S1PR1, SALL1, SAP30, SARS2, SART1, SBSPON, SCG2, SCLT1, SCN2A, SCN2B, SCN8A, SCN9A, SCNN1B, SCO1, SCRIB, SCYGR6, SDC1, SDHB, SDR16C5, SEC22B, SELENOK, SELENOS, SELPLG, SEM1, SEMA3D, SEMA7A, SERINC3, SERINC5, SERP1, SERPINA2, SESN2, SFN, SFRP2, SFRP5, SFTPD, SHANK2, SHC3, SHC4, SHISA7, SHLD2, SHMT1, SIK2, SIN3A, SIPA1L3, SIRT3, SIRT6, SIX5, SKI, SKP2, SLC12A6, SLC15A3, SLC15A4, SLC16A1, SLC17A5, SLC17A8, SLC1A1, SLC1A2, SLC1A4, SLC22A2, SLC23A2, SLC24A5, SLC25A42, SLC25A6, SLC26A2, SLC26A3, SLC28A3, SLC29A1, SLC2A8, SLC31A1, SLC33A2, SLC34A1, SLC35B2, SLC3A1, SLC4A10, SLC4A4, SLC4A8, SLC5A1, SLC5A2, SLC5A4, SLC6A1, SLC6A12, SLC6A4, SLC6A7, SLC7A11, SLC8A1, SLC8B1, SLC9A1, SLC9A3, SLC9A7, SLCO1B3, SLFN14, SLIT1, SLIT2, SMAD2, SMAD3, SMAD4, SMAD5, SMARCA4, SMC1B, SMCP, SMCR8, SMG1, SMO, SMPDL3B, SMYD3, SNAI1, SNCA, SNPH, SNRPC, SNRPD3, SNTG1, SNX11, SNX12, SNX17, SNX33, SOCS1, SOCS5, SOCS7, SORD, SORL1, SOS1, SOST, SOX3, SOX9, SP3, SPAG5, SPAG8, SPAM1, SPATA7, SPDYE21, SPECC1, SPEF1, SPEN, SPHK1, SPI1, SPINK4, SPINT1, SPMIP4, SPNS3, SPOCK1, SPPL2A, SPRR2A, SPRY4, SPTBN4, SPTLC2, SPTSSB, SRC, SREBF1, SRF, SRI, SRP54, SRP72, SRPK1, SRPK2, SRRM2, SST, SSTR4, ST18, ST3GAL4, ST6GALNAC4, ST8SIA2, STAC3, STAT3, STAT6, STC1, STIM1, STK4, STOML2, STRN3, STXBP1, STXBP5, STYX, SUCLG1, SUDS3, SUGP2, SULT4A1, SUMO2, SUMO4, SURF1, SYF2, SYK, SYP, SYT4, SYT6, TACR1, TADA1, TAF1L, TAF8, TAFAZZIN, TAOK1, TAP2, TBC1D16, TBC1D3F, TBX2, TBX20, TCAP, TCL1B, TDO2, TDP2, TDRD5, TDRD7, TDRKH, TEFM, TELO2, TENT4A, TERF2IP, TERT, TET1, TEX14, TFAP2A, TGFA, TGFBR2, TIGAR, TJP1, TLE5, TLR3, TLR7, TM9SF2, TMBIM1, TMED10, TMED2, TMED5, TMEM129, TMEM131L, TMEM178A, TMEM237, TMEM38A, TMEM86B, TNC, TNF, TNFAIP3, TNFRSF10A, TNFRSF11A, TNFRSF1A, TNFRSF8, TNFSF13, TNFSF18, TNFSF4, TNP1, TOP2A, TP53, TP53BP1, TP53INP1, TPH1, TPM1, TPR, TRA2B, TRADD, TRAF6, TRAFD1, TRAPPC2L, TRAPPC3, TRAPPC6B, TREM2, TRIB3, TRIM21, TRIM27, TRIM43, TRIM44, TRIM65, TRIM71, TRIP10, TRIP13, TRMT112, TRPC4AP, TRPM2, TRPM4, TRPM7, TRPV2, TRPV6, TSC1, TSC2, TSEN34, TSHB, TSHR, TSPYL1, TTBK2, TTC1, TTC8, TTN, TUBA1A, TUBA3C, TUBB2A, TUBB2B, TUBGCP4, TULP3, TUSC2, TWSG1, TXN, TXNRD1, TYSND1, TYW1, TYW5, UBA52, UBB, UBE2D2, UBE2G2, UBE2L6, UBQLN3, UBR3, UCHL1, UCKL1, UCN3, UGT1A9, UGT8, UHMK1, UNC13C, UNC93B1, UQCRC2, USP1, USP11, USP13, USP29, USP34, UVRAG, VDAC1, VEGFA, VEGFB, VIL1, VIPR2, VKORC1, VKORC1L1, VNN1, VPS18, VPS4A, VPS4B, WDR1, WDR33, WDR77, WEE2, WHAMM, WNT11, WNT3, WNT3A, WNT5A, WTAP, WTIP, WWC1, XRCC5, XYLT1, YBX3, YEATS2, YES1, YLPM1, YTHDF2, YTHDF3, YWHAE, ZAP70, ZBTB1, ZBTB46, ZC3H12A, ZDHHC15, ZDHHC18, ZDHHC21, ZFPM2, ZNF207, ZNF274, ZNF365, ZNF451, ZNF526, ZNF785, ZNF813, ZNRF2, ZRANB3

Column: mmc5.xlsx-h_all_v2022_1_Hs_symbols-Unnamed_109
Genes (1666): AAR2, AARS2, ABAT, ABCA12, ABCA5, ABCC1, ABCG8, ABHD12, ABHD6, ABI1, ABL1, ABL2, ABR, ABRAXAS1, ACACB, ACADVL, ACE, ACER2, ACKR2, ACP1, ACSF3, ACSM5, ACTG1, ACTL6A, ACTN3, ACTR1A, ACTR5, ACVR1, ADAM22, ADAM9, ADAMTS2, ADCY3, ADCY8, ADD1, ADD3, ADIPOR1, ADM, ADORA2A, ADORA2B, ADRA1A, ADRA1D, ADRA2A, ADRA2C, AGFG2, AGL, AGMAT, AGT, AGTR1, AHCTF1, AHR, AHSG, AIF1, AIMP2, AKAP12, AKIRIN2, AKR1B1, AKR1C3, AKR1D1, AKT1, AKT2, ALDH3B2, ALDOA, ALG5, ALOX15, ALS2, AMBP, AMBRA1, AMIGO1, AMIGO3, ANAPC10, ANAPC11, ANAPC2, ANK2, ANKRD1, ANKRD16, ANO1, ANPEP, ANXA1, ANXA2, ANXA9, AP1S3, AP2A1, AP3B1, AP3B2, AP3S1, APC, APCS, APEX1, APOBEC1, APOL5, APOOL, APP, APPL1, APPL2, AQP11, ARC, ARF6, ARG1, ARHGEF3, ARID1A, ARID2, ARMC5, ARRB2, ARRDC3, ASAH1, ASAH2, ASAH2B, ASB11, ASB12, ASNS, ASPH, ASPM, ATF2, ATF4, ATG14, ATG5, ATM, ATP10A, ATP12A, ATP1A2, ATP1B1, ATP2B1, ATP5F1B, ATP5ME, ATP6V1C1, ATP7A, AURKC, AVPR1A, AVPR1B, AXIN1, AZU1, B2M, B3GALT6, BAG5, BAG6, BANF1, BAP1, BARX2, BATF2, BAX, BAZ2B, BBS1, BBS7, BCL2L1, BCL3, BCL9L, BDH1, BECN1, BEGAIN, BHLHE41, BLK, BLOC1S2, BMAL1, BMP10, BMP4, BMP5, BMP7, BMPR1A, BMPR2, BMX, BOD1, BORA, BPNT2, BPTF, BRAF, BRCA1, BRD1, BRD4, BRMS1, BSG, BSND, BST1, BTG2, BTK, C11orf65, C12orf57, C1QBP, C1QTNF12, C1S, C5AR1, C8A, C8G, C9orf72, CACNA1C, CACNA1F, CACNA1S, CACNB4, CACNG7, CALCB, CALM2, CALM3, CAMK2D, CAMLG, CAPRIN2, CARNMT1, CASP8, CASR, CAT, CAV1, CAV2, CAV3, CAVIN1, CBS, CCDC125, CCDC22, CCDC51, CCDC57, CCL1, CCL11, CCL27, CCNG2, CCNL1, CCR6, CCS, CCT5, CD1A, CD1E, CD2, CD200R1, CD28, CD36, CD38, CD3E, CD44, CD47, CD55, CD74, CDC25A, CDC42, CDC42BPB, CDC42EP4, CDH1, CDK12, CDK16, CDK19, CDK2, CDK4, CDK5R1, CDK5RAP2, CDK5RAP3, CDKN1A, CEACAM1, CELA1, CENATAC, CENPO, CENPP, CENPS, CENPV, CER1, CETN2, CETP, CFAP44, CFAP45, CFHR1, CFLAR, CGAS, CHD6, CHD7, CHD8, CHI3L2, CHM, CHMP2A, CHMP4A, CHMP4C, CHMP7, CHP1, CHRM3, CHRNA1, CHRNA3, CHRNA4, CHRNA5, CHRNA6, CHRNB2, CHRND, CHST14, CHUK, CIBAR1, CKMT2, CKS2, CLASP1, CLEC12B, CLEC16A, CLEC5A, CLEC7A, CLN8, CLSTN3, CLTC, CMKLR1, CNGA1, CNOT6, CNTN5, CNTNAP2, COL19A1, COL4A1, COL4A3, COL5A1, COL6A1, COPZ1, COTL1, COX15, COX18, COX6C, COX7B2, COXFA4, COXFA4L2, CPA1, CPAP, CPEB4, CPN1, CPNE7, CPS1, CPSF3, CR1L, CRACD, CRACR2B, CRAT, CREB1, CRHR2, CRISP1, CRKL, CSF1, CSF3, CSNK1D, CSNK2A1, CSNK2B, CST6, CTCFL, CTNNA3, CTNNB1, CTNS, CTR9, CTSF, CTSS, CTSV, CTTN, CUL3, CUX1, CWC25, CXCL10, CXCL8, CXCR2, CXCR4, CYB5B, CYBB, CYFIP1, CYLD, CYP11B1, CYP17A1, CYP2A7, CYP2E1, CYP3A7, CYP4B1, CYREN, CYTL1, DAAM2, DAB2, DACT1, DAGLA, DAPK3, DARS1, DBI, DCANP1, DCBLD2, DCC, DCLRE1C, DCN, DCTN2, DCTPP1, DDB1, DDC, DDIAS, DDR1, DDX11, DDX20, DDX31, DDX52, DDX60, DECR1, DECR2, DEDD2, DEFA1B, DENND5A, DGUOK, DHRS4, DHX9, DICER1, DIS3, DISC1, DIXDC1, DKK1, DKK3, DLG1, DLGAP5, DLL1, DLL4, DLX3, DMD, DNAAF8, DNAJC3, DNAL1, DNASE1, DND1, DNM2, DNMT1, DOCK4, DOT1L, DPF1, DPH2, DPH3, DPYD, DRAXIN, DRC4, DRD2, DRD3, DRG1, DSC3, DSG1, DSG3, DSN1, DSP, DST, DTYMK, DUOX1, DUOXA2, DUSP10, DUSP12, DVL2, DYNC1H1, DYNC1I1, DYNC1LI1, DYRK1A, E2F4, ECE1, ECEL1, ECT2, EDAR, EDNRA, EDNRB, EEF1A1, EFEMP1, EFNA1, EFNA5, EFNB3, EGF, EGFR, EGR2, EIF2AK1, EIF2AK4, EIF2B3, EIF2B5, EIF2S2, EIF3I, EIF4E, EIF5A, EIF5B, ELAPOR1, ELAVL4, EMC10, EMC3, EMP2, ENDOG, ENDOV, EP300, EPHA1, EPHA3, EPHA8, EPHB2, EPS8L1, ERCC4, ERCC6, ERP29, ESRP2, ETF1, ETFBKMT, EVL, EVX1, EXOC1L, EXOC5, EXOC8, EXOSC3, EZH1, EZH2, EZR, F11R, F2RL1, F3, F7, FABP2, FADD, FAM107A, FANCI, FARP1, FASLG, FASTKD2, FBLN1, FBN1, FBXL4, FBXL5, FBXO31, FBXO45, FBXO6, FBXO8, FBXW11, FBXW7, FBXW9, FCGR2B, FCHO1, FCN1, FDX2, FEN1, FER, FER1L5, FERMT2, FEZF1, FGD1, FGD2, FGD4, FGD6, FGF1, FGF10, FGF11, FGF13, FGF16, FGF19, FGF21, FGF23, FGF5, FGF7, FGF8, FGF9, FGFR1, FGFR4, FIP1L1, FKBP14, FLCN, FLNA, FLNB, FLRT2, FLT1, FMR1, FNIP1, FOS, FOXE1, FOXJ1, FOXO1, FOXO3, FOXP1, FOXP3, FRMD6, FSCN1, FTCD, FUS, FUT1, FUT7, FXN, FXYD2, FYB1, FZD1, FZD3, FZD4, FZR1, GABRA4, GABRB2, GABRR2, GALNT9, GALR2, GAPVD1, GARNL3, GAS1, GAS6, GATA3, GATA6, GBA1, GBP2, GCNT2, GDF15, GDF5, GDI2, GDNF, GFRA1, GFUS, GGA1, GGTLC3, GHR, GHRHR, GIMAP2, GJD3, GLG1, GLI1, GLP1R, GLS, GLUL, GMIP, GNA12, GNA14, GNAI1, GNAS, GNAT1, GNG12, GNG13, GNG2, GNG3, GNGT1, GNMT, GOLGA4, GOLGA6D, GOLGA8N, GPAT4, GPI, GPLD1, GPM6B, GPR15LG, GPR161, GPR17, GPR176, GPR3, GPR84, GPR88, GPX7, GRB2, GRHL2, GRIA1, GRIK5, GRIN2B, GRIN2D, GRIPAP1, GRK4, GRM7, GRN, GRXCR2, GSK3A, GSK3B, GSTK1, GSTO2, GSTZ1, GTF2H5, GXYLT2, GZF1, H1-4, H2AB1, H2AC18, H2AC4, H2AC7, H2AC8, H2BC1, H2BC10, H2BC11, H2BC15, H2BC8, H3-3A, H3-4, H3C10, H3C15, H3C2, H3C3, H3C6, H4C12, H4C15, H4C3, H4C4, H4C5, H4C9, H6PD, HACL2, HAND2, HAP1, HAUS2, HAVCR2, HCN3, HCST, HDAC4, HERPUD1, HEY1, HFE, HHEX, HIF1A, HIP1R, HIPK2, HIVEP3, HLA-A, HLA-DPA1, HLA-DQA2, HLA-DQB1, HLA-DRB3, HLA-DRB4, HLA-DRB5, HLA-F, HLA-G, HMGB2, HNF4A, HNRNPA0, HNRNPA2B1, HNRNPA3, HNRNPC, HNRNPD, HNRNPL, HOOK3, HOXA11, HOXA5, HOXB1, HPS4, HRAS, HRG, HRH3, HSP90AA1, HSP90AB1, HSPA1A, HSPA1B, HSPA1L, HSPB6, HSPD1, HTR2B, HTR3B, HTR4, HTT, HYAL3, ID2, ID4, IDE, IER5, IFI16, IFIT1, IFNA13, IFNA17, IFNA5, IFNG, IFT172, IFT46, IFT54, IGF2, IGFBP2, IGFBP6, IGFBP7, IHH, IKBIP, IKBKB, IKBKG, IL13, IL15, IL15RA, IL17RA, IL18R1, IL1B, IL20RB, IL2RA, IL4, IL4I1, IL4R, IL5, IL6, IL6R, IL6ST, IL7, ING3, INHBA, INHBE, INO80, INPP5D, INPP5J, INPPL1, INSL3, INSR, IPMK, IQGAP1, IQGAP3, IRAK3, IRF1, ISM1, ITGA2, ITGAE, ITGAM, ITGB1, ITGB4, ITGB8, ITGBL1, ITIH1, ITIH5, IZUMO3, JAK2, JAK3, JAKMIP3, JUN, JUP, KANK1, KAT7, KCNB2, KCND3, KCNH3, KCNH4, KCNH5, KCNIP3, KCNJ11, KCNJ12, KCNJ3, KCNJ8, KCNK1, KCNK4, KCNMB3, KCNRG, KCTD13, KDM1A, KDM4D, KDR, KIAA0753, KIF11, KIF16B, KIF1B, KIF20B, KIF27, KIF3B, KIF4A, KIF5B, KIFC2, KIRREL1, KIT, KLF15, KLF4, KLF6, KLHL10, KLHL20, KLHL40, KLRC1, KMT2E, KRT14, KRT4, KRT79, KRTAP10-7, KRTAP13-1, LAMB2, LAMP1, LAMP2, LAMTOR1, LARP4, LARS2, LBP, LCE1B, LDB1, LEF1, LEP, LGALS9, LGI3, LHCGR, LIF, LIG4, LILRA4, LIMK2, LIN28A, LINGO2, LIPC, LIPG, LIPN, LMAN1, LMAN2, LMTK2, LONP2, LPAR3, LPIN1, LRAT, LRP5, LRP6, LRRC8A, LRRK2, LSG1, LSM10, LSM14A, LTB, LTBP1, LTBP2, LTF, LYN, M6PR, MAD2L2, MAFF, MAGEA2, MAGEA3, MALRD1, MALT1, MAN2A1, MAP2K1, MAP2K7, MAP3K7, MAP4, MAP4K2, MAP7D3, MAPK1, MAPK11, MAPK14, MAPK7, MAPRE1, MAPRE2, MAPT, MARCKS, MASP1, MBNL2, MBTPS2, MCF2L, MCIDAS, MCL1, MCM3, MCM5, MDFIC, MDGA1, MDH2, MDM2, MED1, MED25, MEF2C, MEIOC, MEOX1, METAP1, MFGE8, MGRN1, MGST2, MIB2, MIF, MINDY1, MIS12, MKLN1, MKRN2, MLYCD, MMP1, MMP12, MMP19, MMP2, MMP9, MNDA, MOSMO, MPDZ, MPP2, MRE11, MRGPRX4, MRPL43, MS4A1, MSH2, MSH6, MSL3, MT-CO1, MT-ND1, MT-ND5, MT-ND6, MT2A, MT3, MTA2, MTHFR, MTMR9, MTNR1B, MTOR, MUC17, MUC5AC, MUSK, MUTYH, MVB12B, MVK, MXI1, MYBL2, MYC, MYD88, MYEF2, MYH4, MYH6, MYO5A, MYOD1, MYOG, MYRF, NAA20, NAA80, NAGLU, NAPEPLD, NBL1, NCAM1, NCKAP1L, NCOA4, NCOR1, NCR1, NCSTN, NDEL1, NDUFA1, NDUFA10, NDUFA13, NDUFB10, NDUFB8, NDUFB9, NECTIN3, NEDD1, NEDD9, NEGR1, NEIL1, NF1, NFATC4, NFIL3, NFKB1, NFKBIA, NFKBID, NIN, NIPAL1, NKX2-5, NKX2-8, NKX6-1, NLGN3, NLRP1, NLRP3, NLRX1, NMD3, NME9, NMI, NMUR2, NOG, NOP10, NOS1, NOTCH1, NOTCH3, NPFFR2, NPM1, NPRL2, NPTN, NPTX1, NPY, NPY1R, NPY5R, NR1D1, NRDE2, NRGN, NSD2, NSUN6, NT5C3B, NTHL1, NTN1, NTSR1, NUAK1, NUDC, NUDT19, NUP107, NUP153, NUP188, NUP210, NUP35, NUP62, NUP98, NUPR1, NXF1, NXNL1, OLFML3, OPA1, OR10G9, OR10Z1, OR1S1, OR2T1, OR56A1, OR5AL1, OR5AR1, OR5M8, OR6V1, OR8J1, ORMDL1, OSBPL10, OSBPL2, OSBPL5, OSBPL6, OSBPL8, OSGIN1, OTOP1, OTUD3, OXT, OXTR, P2RX2, P2RX5, P2RX7, P2RY1, P2RY12, P2RY4, P4HTM, PABIR1, PABPC1, PACSIN3, PAEP, PAF1, PAFAH1B1, PAIP2B, PAK3, PAK6, PAN3, PAPSS2, PARD3, PARK7, PARP1, PARP9, PATL2, PBX1, PCDH15, PCDHB15, PCDHB4, PCID2, PCK2, PCMT1, PCSK4, PCYT1B, PDE12, PDE1A, PDE1C, PDE4D, PDE9A, PDGFC, PDGFD, PDGFRA, PDHX, PDIA4, PDIK1L, PDK1, PDP2, PDZK1, PELI1, PES1, PEX5, PF4, PFDN5, PFKFB2, PFN1, PGAM2, PGAM4, PGLYRP3, PGPEP1L, PGR, PHAX, PHB1, PHF23, PHOX2B, PIAS4, PID1, PIGU, PIH1D1, PIK3C2G, PIK3C3, PIK3CB, PIK3CD, PIK3CG, PIK3R1, PIK3R2, PIK3R4, PIM2, PINK1, PITPNM2, PKD2, PKIG, PKP2, PKP3, PLA2G2F, PLA2G3, PLA2G4C, PLA2G4F, PLA2G6, PLB1, PLCB1, PLCG2, PLEC, PLEK, PLIN5, PLK2, PLN, PLOD1, PLPP4, PMM2, PNCK, PNLIPRP2, PNPLA4, POLE2, POLH, POLR2A, POLR2H, PON1, PPARG, PPBP, PPFIA1, PPP1CA, PPP1CC, PPP2CA, PPP2CB, PPP2R1A, PPP2R2A, PPP2R5C, PPP3CA, PPP3CB, PRDM4, PRDX3, PREPL, PRIM1, PRIMPOL, PRKAA2, PRKAB1, PRKACA, PRKAG2, PRKAG3, PRKCA, PRKCB, PRKCD, PRKCE, PRKCZ, PRKD1, PRKG1, PRKN, PRPF4, PRR5L, PRXL2A, PSD3, PSMA3, PSMA5, PSMB10, PSMB4, PSMB5, PSMD12, PSMD2, PSMD4, PSMD6, PSTPIP1, PTBP2, PTCH1, PTEN, PTGDS, PTGS2, PTH, PTHLH, PTK2, PTK2B, PTPN1, PTPN11, PTPN22, PTPRC, PTPRQ, PTS, PTX3, PUF60, PXDN, RAB10, RAB29, RAB32, RAB38, RAB3GAP2, RABGEF1, RAC1, RAC2, RAD1, RAD17, RAD51, RAD51C, RAD9A, RAE1, RANBP2, RAP1A, RAPGEF1, RARA, RARB, RBBP4, RBBP7, RBL1, RBM8A, RBPJ, RBPMS, RBSN, RCC1, RCC2, RDH5, RECQL5, RELB, RELN, RETN, RFFL, RFLNA, RGCC, RGS16, RGS9, RHOT1, RHOT2, RICTOR, RIMBP3B, RIPK2, RIPK3, RIPOR2, RIPPLY2, RND1, RNF135, RNF146, RNF168, RNF183, RNF20, RNF207, RNF40, ROCK2, ROR2, RPA2, RPA3, RPL10A, RPL13, RPL13A, RPL37A, RPL39, RPL3L, RPL41, RPN2, RPP21, RPS12, RPS14, RPS27A, RPS27L, RPS3A, RPS6, RPS7, RSF1, RSPO3, RTKN, RTN4, RUNX2, RUVBL2, RYK, S1PR1, S1PR3, SACK1A, SASH3, SATL1, SCARB2, SCN10A, SCN1A, SCN4B, SCYGR8, SDCBP, SDHAF2, SDHC, SEC13, SEC24A, SEC24D, SELENOM, SELENOS, SELP, SEPTIN10, SEPTIN5, SERINC3, SERPINB9, SERPINF1, SERPINH1, SFPQ, SFRP1, SFRP2, SFXN2, SGO1, SGPP1, SGSH, SH2D1B, SH3GLB1, SH3KBP1, SHH, SHISA8, SHISA9, SHLD3, SHMT2, SHOC1, SHROOM4, SHTN1, SIRPA, SIRT4, SIRT6, SIRT7, SIX4, SLAMF1, SLC10A4, SLC10A7, SLC12A2, SLC12A5, SLC15A4, SLC16A2, SLC16A8, SLC18A1, SLC1A1, SLC1A7, SLC20A1, SLC22A11, SLC22A7, SLC23A1, SLC25A30, SLC25A38, SLC26A3, SLC26A4, SLC29A2, SLC2A11, SLC2A14, SLC30A1, SLC30A7, SLC33A2, SLC35D2, SLC38A3, SLC39A14, SLC39A4, SLC39A8, SLC3A2, SLC43A1, SLC4A1, SLC4A4, SLC4A5, SLC51B, SLC5A3, SLC5A6, SLC6A13, SLC6A3, SLC6A6, SLC6A8, SLC8A2, SLC8B1, SLC9A5, SLC9B1, SLCO1C1, SLX4, SMAD3, SMAD6, SMAD7, SMARCB1, SMC1B, SMPDL3B, SMPX, SMURF2, SMYD2, SNAPIN, SNCA, SNRPG, SNTA1, SNX12, SNX18, SORBS2, SORL1, SOS2, SOX10, SOX11, SOX17, SOX4, SOX8, SP1, SPACA7, SPAST, SPATA2, SPDYE5, SPHK2, SPI1, SPINT4, SPP1, SPTSSA, SRC, SREBF1, SREBF2, SRF, SRP14, SRPK2, SRPRA, SRR, SRSF7, SSH1, SSNA1, ST14, ST3GAL4, STAMBP, STAP1, STARD13, STARD6, STAT5A, STK11, STMN2, STRAP, STRC, STX3, STXBP3, STYXL1, SULF1, SUMF2, SUMO1, SUN5, SUSD2, SUV39H1, SVIP, SYN1, SYNJ1, SYNJ2BP, SYPL2, SYT1, SYT12, TAB3, TACSTD2, TADA1, TAF1, TAF5L, TAF9, TAGLN, TAMALIN, TAMM41, TARS1, TBC1D20, TBC1D9B, TBK1, TBX1, TBX20, TBXA2R, TCAF2, TCAP, TCF7, TEC, TEK, TENT4B, TERF2IP, TESC, TF, TFAP2B, TFF2, TFRC, TGFB1, TGFB3, TGFBR3, TGIF1, THOC3, TICAM1, TIMELESS, TIPARP, TIPRL, TIRAP, TLR10, TLR4, TLR7, TLR8, TLR9, TMC1, TMED1, TMEM231, TMEM37, TMEM38B, TMEM53, TMLHE, TNF, TNFAIP3, TNFRSF13B, TNFRSF14, TNFRSF4, TNFSF18, TNFSF4, TNNC1, TNNC2, TNNI3, TOB2, TONSL, TOP2A, TOP2B, TOR1A, TP53, TP53INP1, TPCN2, TPD52L1, TPP1, TPR, TPRA1, TRAM1, TRAM1L1, TRAPPC2L, TRARG1, TREM2, TRIM27, TRIM32, TRIM33, TRIM43, TRIM54, TRIM71, TRIML1, TRIP11, TRIP4, TRMT2B, TRPC3, TRPM4, TRPV1, TRPV6, TSC1, TSEN2, TSLIG2, TSLIG3A, TSPEAR, TTLL12, TUBA1B, TUBA1C, TUBB8, TUBB8B, TUBG2, TULP3, TWF2, TWIST1, TYW1B, UBA52, UBE2B, UBE2C, UBE2J1, UBE4A, UCHL5, UFM1, UGT1A3, UGT3A1, UMPS, UPF1, UPK1A, UQCR11, UQCRC1, UQCRFS1, USP13, USP15, USP17L4, USP28, USP37, USP44, USP9X, UVRAG, VAMP3, VAV3, VAX1, VDAC2, VEGFB, VEGFC, VGLL4, VIM, VIPAS39, VLDLR, VPS13B, VPS18, VPS4A, VRK1, VSTM2L, WDFY2, WDR45B, WDR5, WEE1, WFDC10A, WHAMM, WIF1, WNK1, WNK4, WNT10A, WNT11, WNT16, WNT2B, WNT4, WNT5A, WNT7A, WRAP73, XAB2, XBP1, XKR8, XPC, YEATS4, YPEL5, YWHAH, ZBTB7B, ZCCHC7, ZDHHC2, ZEB1, ZEB2, ZFAND2A, ZFHX3, ZFP36, ZFP36L1, ZMIZ1, ZNF268, ZNF335, ZNF385A, ZNF573, ZNF688, ZNF837, ZNRF2, ZSWIM3, ZSWIM7
